Gene lists read by software from the paper's tables and supplementary files (Rummagene). Names were converted to human gene symbols, whatever the organism studied; row order is not kept.

Genes (181): ACAD11, ACSL1, AGRN, AK4, ALX4, ANKRD24, ASNS, ATG5, BACH1, BCL10, BCL9L, BDNF, C3orf38, CACNA2D3, CADM1, CAV1, CCDC73, CCDC80, CD58, CDC42BPA, CDH5, CEBPG, CEP76, CGRRF1, CHAC1, CIMAP1B, CLK1, COL4A2, COL7A1, COPS4, CPZ, CRB2, CTF1, CWC27, CYP51A1, DAGLA, DCLRE1A, DDIT3, DSCC1, DSE, DYSF, EFNA5, ELN, EMILIN2, ENTPD2, ETV5, EXOC6, EXTL2, FAM91A1, FBXO3, FGFBP1, FHIP2A, FIBCD1, FRRS1, GAREM2, GMFB, GPATCH2, GPRC5B, GRIN2D, GRPEL2, H2BC21, H6PD, HELZ2, HES7, HMGCR, HMGCS1, HSD17B7, HSPG2, IDI1, IFRD1, IGSF10, INSIG1, INTS1, IQCJ-SCHIP1, ITGAD, KCP, KDM3A, KIAA0040, KLHL8, KRT4, LDLRAD2, LMBRD1, LMO4, LOXL2, LPIN1, LRFN1, LRIG3, MAP2K4, MBD5, MCTP2, MDGA1, MED12, MED16, MEGF8, MROH1, MSMO1, MUC1, MYZAP, NAPB, NEK7, NEMP1, NEO1, NFIL3, NGDN, NIPSNAP2, NIPSNAP3A, NOC3L, PARP10, PDE4D, PIGH, PLEC, PMAIP1, POLE2, PPP4R2, PRKAB2, PRTFDC1, PTBP2, PWP1, RAB31, RAD51AP1, RCHY1, RCOR2, REEP2, RHOT1, RNPEPL1, SAA1, SAA2, SBK2, SCAF1, SCHIP1, SCML1, SELPLG, SEMA6B, SESN2, SLC1A3, SLC22A15, SLC25A30, SLC25A36, SLC29A4, SLC43A2, SLC4A3, SMTN, SPEG, SPNS3, SPOCD1, SPRED1, SPRTN, SQLE, SSC5D, STAC, STAMBPL1, STC2, SUCLA2, TAGLN, TCIM, TFPI, TFRC, TMEM128, TMEM87A, TRIM2, TSPAN10, TSPAN8, UBA7, UNC13A, USP16, USP37, VEPH1, VLDLR, VWA1, WFS1, WNK2, YEATS4, YIPF6, YPEL2, YPEL5, ZNF140, ZNF230, ZNF302, ZNF419, ZNF44, ZNF639
Column: pgen.1005955.s008.xls-sheet1-S1_File_Differentially_expressed_genes_between_A549-MKK7-116Lys_cells_and_A549-MKK7-116Glu_cells
Caption: **S1 File**  Differentially expressed genes between A549-MKK7-116Lys cells and A549-MKK7-116Glu cells.(XLS)  Click here for additional data file

Genes (11): BCL10, BCL9L, CDH5, COL4A2, HMGCR, MAP2K7, MSMO1, SAA1, SBK2, SLC1A3, STC2
Column: pgen.1005955.s007.doc-0-Symbol
Caption: **S5 Table**  Sequence of primers used in real time RT-PCR analysis.(DOC)  Click here for additional data file

Paper: PMC4814107
